Gene lists read by software from the paper's tables and supplementary files (Rummagene). Names were converted to human gene symbols, whatever the organism studied; row order is not kept.

Genes (5): TFR2, HAMP, HFE, HJV, SLC40A1
Column: ejhg2015128a.nxml--Gene
Caption: A summary of HH classification, nomenclature, pathogenesis and major clinical features is provided in **Table 1**  Summary of hereditary hemochromatosis classification, nomenclature, pathogenesis and major clinical featuresHFEHJVHAMPTFR2SLC40A1

Paper: PMC4929861
